Paper: PMC9249868
Gene lists read by software from the paper's tables and supplementary files (Rummagene). Names were converted to human gene symbols, whatever the organism studied; row order is not kept.

Column: 42003_2022_3609_MOESM4_ESM.xls-Fig_S10-Unnamed_1
Caption: the graphs and charts in the main manuscript file are shown in Supplementary Data **1**  Supplementary Data 1
Genes (7): MAFF FOXP2 JUNB RELB TOX2 MAFB FOSL1
